Paper: PMC13726427 (part 1 of 2)
Source: Rummagene, which extracts columns of genes from supplementary tables. Genes are given as human symbols even where the study used another organism, and not in the table's order.

Column: jciinsight-11-202419-s067.xlsx-TC32_VTP_vs_DMSO_cells-ENSEMBL
Genes (1643): ANKRD52, COL9A3, PROC, BEX1, AXL, PPP4C, SLC16A1, NUDT4, RBM11, TMEM64, DCDC2, PLSCR4, SLC25A40, CALY, BMP7, CHORDC1, NEDD4, CEP350, KCTD9, POU2F1, AFDN, ZNF217, E2F7, CNOT12, SYNE2, ERBB3, MLKL, NUMBL, ZMIZ1, SPTBN1, HLA-B, PALM3, MINDY2, MACF1, HAND2, MARCKS, KCTD17, S1PR3, NFIA, PALLD, ZNF736, SSTR1, MYCBP2, TRIP12, NFATC4, PPFIA1, GRM2, BUB1B, PLEKHA4, RPL27, ZNF10, LRRC4B, GLG1, HYOU1, PTPN4, NEDD1, CTDSPL, TMED7, CEP97, RAB11FIP1, KIF21A, HDGFL2, GPRASP1, CHMP4C, ZCCHC14, TASOR2, MLLT10, TFE3, BAZ2B, DENND1C, AFF1, TMEM132B, PTAR1, ZHX1, ATRNL1, MANF, GAS1, LEFTY2, NEMP2, PRKCI, FHOD1, TMED5, CES1, PDIA4, NDST4, PNISR, ZMYND19, FADS3, HLA-F, NES, COL18A1, PIAS4, GAP43, BRMS1L, SETX, RUFY3, MARCKSL1, FBRSL1, RGS4, CYP27C1, ZFYVE16, ZNF517, DGKH, CHCHD10, SFXN3, AKR1B1, MIB1, AMER2, PHETA1, AASS, ZGRF1, KMT2C, TMEM51, NDRG2, EPS15, ATM, CHD2, PHF10, IFFO2, SH3GL2, S100A11, BRINP1, KDELR1, PWWP2B, CPT1C, IQSEC2, RDH10, ESCO2, DDHD1, FOXQ1, POGLUT3, DMAC2, MGP, CUEDC2, ECHDC2, ARF5, CACNB3, MED13, MKLN1, KIAA1958, ITGB1, NCKAP1L, AMOT, TRIM37, LRRC58, DACT3, NFIB, ACAP3, CDKL2, CNIH1, ITGB8, SCYL2, CCN2, CLPTM1L, KNTC1, TOR1AIP1, SHC2, FRYL, ZNF600, C2CD4C, TYRO3, MAST1, PTPRU, SPATA2L, KIAA1217, CRTAP, APC, ULK2, LBR, RIC8A, HELZ, RARG, NICOL1, PRCP, HES6, ARHGDIA, ZNRF2, OGN, PDE8A, TIPARP, LEPROTL1, CTNNAL1, HSPA5, BDP1, CBX5, KPNA5, ZNF462, SELENOW, FNDC3B, PTPRS, CACNB2, CRIM1, SYBU, ZC3H3, RPS6KA1, ABCA10, GPC1, CXCL16, MOB1B, ATXN7L3, PLA2G3, INTU, DOCK11, BCAM, EFS, RB1CC1, ATP6V0B, EXT1, CKB, OTUD4, SIDT2, PEAK1, SHANK3, GM2A, TRIB2, ATG2B, PPIP5K2, MAP1S, COLEC12, FAM171B, KCTD20, TRO, WDFY3, RAC2, UBXN7, COCH, SPARC, HERC6, FMOD, IGSF9, RMND5A, SLC44A1, IFIH1, EPS8L1, MGA, PRR7, LOXL1, CPXM1, FXYD5, MEX3B, CEP44, ATOSB, BCL9L, RABEP1, FAM111A, NEK7, PLD3, CPEB2, BCAT1, PAPPA2, MDFI, PRKACB, EBF1, GNB4, TWSG1, IREB2, SH3BP2, FGFRL1, BLTP1, TMEM106B, TP53I11, CDC42EP5, TRIL, PLOD3, VAT1, ABL2, IQGAP1, TM7SF2, CYBA, FAM91A1, INPPL1, FABP3, EGFL7, SEC62, AGO3, KCNC3, VANGL2, HDAC7, MAPKAPK2, BAG2, EEF1A2, LASP1, CYP7B1, SELENOK, MFAP4, DBN1, LCORL, PHTF2, ZNF460, GRINA, NRP1, VGLL3, DICER1, MTMR6, NAPG, CDK6, PENK, PDCD1, RNF187, JUN, BLTP3B, DUSP10, JAG2, STYX, GPX4, ZNF528, PPP1R17, RGMA, COL3A1, MYOM2, CYP24A1, HERC1, AVIL, SLC40A1, ADGRL1, ILDR2, CKAP5, NOL4, FBXL5, GTF2F1, SHANK1, CLMP, EMILIN1, FBN3, NAB1, BMP1, FAM78B, UCHL5, PPIP5K1, ZHX2, TSPAN5, ABCE1, CDR2L, AHCTF1, CDC40, PTPN14, PLTP, TMEM158, REPIN1, PTPN13, ZCCHC12, EBF3, DDHD2, KIF20B, EPHB6, PRR14L, TTC28, GALNT10, IGSF21, MARCHF6, SMAD4, F2R, SMIM14, MEX3A, VASH1, ATAD2, ANXA5, STOM, PDCD4, EPPK1, TNRC18, SLC29A2, CNTN1, TET1, INSIG1, SLC22A17, TES, SATB1, NPIPB5, TRNP1, RBMXL1, CUL5, FLNB, TRAF3, MYLK, PNMA2, PITPNM1, ADCY1, ZFC3H1, PPP1R12A, PHF21A, BCAS4, LGALS1, COLQ, TRANK1, NTNG1, INTS7, CLK1, DDX60, PDE5A, BCHE, CPVL, PDK1, PHLDB1, MEN1, ZBTB38, NPDC1, KIF1A, RNF141, ABCA9, NIPSNAP1, ECPAS, MIPOL1, PEG3, ARMC7, CALM1, SAT2, TNNT1, FBRS, KANK1, LRRC63, DNAJC13, MIS18BP1, ANKRD36C, HIPK3, TPX2, RPL29, GAS2L3, CLOCK, NR0B1, DAP, MKI67, HUWE1, DCBLD2, SLC30A5, PLXNB1, GTF2H2, LDB1, MAP2K6, GNAQ, PCMTD1, NUDCD2, APLP1, IGFBP2, PPP1R9A, PHC3, ERBB2, PDE4DIP, UBQLN4, TARS1, SESTD1, CACNG7, ENOSF1, SCAI, DCP2, CD276, TRPM7, PHTF1, ADAM10, B3GLCT, N4BP2, DNASE1, CCSAP, ARTN, LTA4H, GRIN1, KIF26A, ATRX, AGA, MYRF, H2AC6, TNFRSF1A, SKA2, PPFIA3, ZBTB20, SAMD1, GPRIN1, DUSP26, SCN2B, MMP2, MELTF, ACSF2, DENND4B, MTR, DNAJB5, MAPT, ARHGDIB, TMEM33, CHST1, SEMA5B, PDS5A, BOC, ZNF236, FBXO32, ZMAT3, LDLRAD4, STMN4, ELOVL2, TRMT9B, TMEM132A, POU3F2, PUM2, DIAPH3, GIPC3, CCDC184, KIF21B, SNTB2, EHMT2, KCNN1, MAP3K20, USP9X, PTBP3, MBLAC2, GPSM1, PIP5K1C, AKT1, NOVA2, DCN, TNKS2, CLSTN2, PCSK9, PGM1, NBPF12, CNST, DST, ACLY, LIMD2, CFL1, PRKAA1, BTAF1, PPP1R13L, DDI2, LRRC75A, ELK4, ADD3, SSBP2, HIRA, HIP1R, THBS3, NCOA2, CCNT2, PM20D2, MARVELD1, PPAT, NOTCH3, USB1, ATP7A, ADAM9, TUBA1A, DENND5A, USP13, TRIB1, PAWR, ASS1, NCKAP1, SYT11, ARMCX2, EPHB3, CCDC80, CLSTN3, GRIN2D, EHD1, NME3, CHPF, MTA2, NCAM1, MAST4, PRND, DVL1, RYR2, LIN7C, DHCR24, BRINP2, KIF2A, YIF1A, GPR153, ANGPTL2, CBL, GNPDA1, CREB3L1, SUN1, HYAL2, SOAT1, B4GALNT4, EPB41L2, COBLL1, MYO9A, CAV2, COTL1, CLIP4, LCP1, ARRDC2, PERP, ARHGAP5, RAP2A, NME4, ANKRD34A, USP24, VOPP1, MARCHF1, REV3L, STEAP2, FOXN2, STIL, WDSUB1, SLC2A6, GK, MGST3, USP34, AK3, TBX3, TMT1A, DVL3, OSBPL6, CFAP97, DACT2, TSPEAR, CEP170, RIPK1, ZDHHC21, SOX9, LMOD1, EID3, PPP1R26, OSBPL8, VPS13C, NCOR2, TASOR, SYTL5, YPEL5, VASH2, CRYAB, N4BP2L2, HDGF, NPY5R, PCBP4, ILF2, AFAP1, RPL10, SLITRK3, C4orf33, NLGN4X, ABCB10, SCAF1, AGPAT5, ENC1, EDEM1, FMO5, ARVCF, DTX4, IKZF2, FCGBP, ATP6V1C1, IPMK, ASPM, NAB2, HERC2, SGCE, MDGA1, BAZ1A, C1QTNF1, SMG1, MAD2L1, CCNYL1, RPL36, BNC2, NDNF, RCAN1, HDAC5, JPH2, ALCAM, SHMT2, EXO1, DMXL1, HECTD4, FST, TMEM97, ATP8B1, OXCT1, RPL18A, EHD2, ISYNA1, SLC36A1, ZBTB37, PDE4D, ITPR1, ATAD5, FAM114A2, GAA, RCOR1, CLU, UAP1L1, SLC12A6, ARHGEF26, DLG2, DUSP3, GPC6, CRIP2, BTG3, KLF4, KIAA1210, CSPG5, FOS, KLF5, EPHB2, EPHA7, CNN2, SLC7A11, SLC5A3, TRIQK, LAMA5, UHMK1, NBN, STAG2, REEP2, OSGIN2, MXRA7, CRELD2, RHOBTB2, PEA15, NCF2, ATP13A3, ARHGAP39, CAMSAP3, ASCC3, FAS, MPHOSPH9, FZD6, FH, PCSK1N, CACUL1, EPB41, MAP1A, NHSL3, FOXP1, NACAD, CUX1, SYNE3, TRIM59, PLEKHG5, IRX2, UBE2E1, UNC13B, NAP1L3, DDR2, ERG28, DLC1, JUND, RNF38, SPATA6L, SMC2, REEP3, RC3H2, RASAL2, P3H3, KDM6B, MYO10, WFS1, CCDC88A, UBA6, TBC1D15, USP43, ZBTB41, TRHDE, MCUB, TSPAN11, ADCY6, CDK19, SACS, FBXO4, SELENOM, HSPB1, CXADR, CD109, COX6B1, PITPNA, MYO5A, FSTL3, TBC1D16, SHC1, PLPPR3, ARHGEF12, ATP11B, NUDT11, HECA, B4GALT2, NPNT, NOTCH1, FRS2, YTHDC2, TBC1D5, SECISBP2L, GABRB2, AACS, ISOC2, CPNE4, RCC1L, SEMA6C, PPP1R14B, COL6A1, COL27A1, GLI1, TOM1, RRM2, HAP1, BMERB1, FGD6, NFAT5, EIF3I, SIPA1, FAM43B, ATCAY, PCDH8, ARL4D, C14orf132, ZNF618, TGFB2, HSPA4L, SPEG, MEIS3, SPAG9, TYMS, ITM2A, MIIP, RICTOR, NGFR, ABI2, SBK1, ADGRG2, RASL11B, SOX12, MBNL1, IGF2BP2, HMCN1, ATP8B2, CRB2, HSPA2, CLUL1, AFF4, CDC42BPA, TENM1, PDZD8, FAM20C, HNMT, FOXO6, OSMR, MAP2K5, FBXO8, TNFAIP6, AGL, CLASP2, XPO1, CMBL, COMTD1, CACNA2D1, ANXA1, RNF217, UBE2W, CA11, FSCN1, PPT1, CDC42SE2, FKBP5, CIP2A, TTYH3, MAGED2, USP33, BTBD2, PTGER3, USPL1, SCRIB, ECT2, DGKE, PTMS, TP53INP2, ISLR, HTR3B, TRIM65, HACE1, NRARP, SLC17A5, HOOK3, NELL2, SH3PXD2B, NETO1, SEZ6L2, CDKN1C, HS3ST4, ZBTB44, EPOR, TNC, PLIN2, BRCA2, BCORL1, SETD7, PRKD3, BARX2, FKBP9, MCF2L, HNRNPA0, GOLGB1, SOX6, SSBP4, RHOB, NDN, ST6GAL1, CLINT1, RIPPLY3, AMOTL1, SCD, SLFN5, VPS13A, NOPCHAP1, AKAP9, DEPDC1, FN1, TACC1, RACGAP1, MEST, ANO8, KLF13, ARHGEF25, UCHL1, SLC6A8, RPL32, GLIPR2, VPS36, FOXO1, CIC, HOXB13, FBN2, SCRN1, NUDT5, LUM, PADI2, CPEB4, PPP1R1A, HAPLN4, SPATA13, DNER, RPS19, TMEFF2, HIPK1, PIKFYVE, SHOC2, SLC25A21, SLC4A3, KLHL28, WWC3, MIPEP, NAA15, LRFN4, PPOX, LHX4, TEAD3, PDE1B, PRKAG2, ATF7IP, ITGA3, TPD52, FZD8, TSPYL2, GNAI1, CAV1, FBLN5, SOCS4, RPL7A, CPLANE1, SERPINH1, ZNF467, ADAM15, TOP2A, EIF2AK4, PARP14, AKAP12, NRBP1, RASSF3, SLC25A1, ASH1L, CHD1, WIZ, PRKDC, PRRC2C, SMC6, ACAP2, CIBAR1, ANKIB1, CYRIA, TMEM50A, ADARB2, EPOP, JUP, TLE4, GABRQ, LPP, BBLN, CAPZA2, CTSS, PRR14, PLAGL1, FSD1, ANKRD12, RASSF8, GEN1, FZD2, SELENOP, ZNF292, GNPDA2, BMPR2, CAMK2N1, GABRA2, FAM53B, COLGALT2, PRXL2B, SREK1, FUT8, LAMB3, MASTL, PNMA3, RPS24, TNRC6B, DENND2C, CYTH2, CDH24, RUSC1, SEMA7A, NUSAP1, ANK2, VPS26A, RTN3, IGF2BP1, CTXN1, SH3BGRL3, TRAF5, RNF208, RO60, GPI, NYNRIN, UBXN2A, DYNC2H1, DMAC2L, SH3BP5L, LRWD1, ABAT, LRP6, POSTN, SAMD5, DPYSL4, RXRA, ABCA5, RPL12, LRFN1, PCOLCE, BST2, ATP6V1A, WNK1, RBBP8, TTLL6, CNOT6L, NSD3, XRN1, NXPH4, MANEA, DNAJB14, MEF2A, ZEB1, STRN3, CABIN1, SCML1, APOE, SERINC3, CERKL, YAP1, SMOC2, ME1, ARID4A, RDX, ARHGEF40, PCMTD2, TEAD1, FBXL19, PPP5C, CHD9, ELF1, SPAG6, KCNE4, HES7, RPL6, ZNF518A, CALCB, CCDC144A, IL1RAP, MORF4L2, EPS8, BRWD3, HSPH1, RCC2, COL15A1, CACNA1G, SIPA1L1, CECR2, SYNPO2, SMARCA1, MSI1, FANCI, TEX15, ROCK2, ZFHX3, STARD9, TKT, PRKCZ, HR, TAOK1, TGFBR3, NAP1L2, IGF2R, PEG10, RSBN1L, TFRC, ZNF385A, ERBIN, TUBB4A, NKD2, KCNQ3, NLGN2, HSPG2, CNTLN, RFLNB, NEIL3, ZNF579, SCAPER, ATL3, IKBIP, PLCB3, WBP4, ARID4B, PRKCB, RHOC, PCM1, SOST, INPP4B, MEGF9, TMCC2, ARHGAP12, ZMYND8, ICA1L, TGFB1, AK4, DIS3L, TPM1, SLC25A36, LMO4, PGAP6, GREM2, MED13L, AMBN, PDRG1, ZYG11A, UGT3A2, NF1, GALNT3, EFNB3, OCLN, STAT6, LTBP4, MPST, SMAD2, CRACD, IER2, PLEKHH2, HPRT1, FMN1, MT2A, CD46, GFPT1, NAALAD2, CBX2, NSD2, CLDN1, RERE, VASP, NOP58, FUT9, SEC14L1, DHRS2, RAVER2, UBR5, RC3H1, NIPBL, TNPO1, PTP4A3, SPRY2, SLC4A2, ITGA7, CD2AP, C11orf68, ROGDI, SDF2L1, KMO, RGS5, PKN2, SLC29A4, TSHZ1, CLIP2, GJA3, PGD, POLR2F, CACNA1H, CNN3, GNAZ, PCGF5, SRCIN1, ALDH1A1, VPS13B, NPC2, PBRM1, CEP170B, GJA1, C1orf21, RAI14, GMCL1, ESYT2, MAD2L2, PMP22, NEXMIF, RAC3, VEZT, EOGT, ZDHHC8, TMEM245, STRN, LDB2, CENPI, COLGALT1, TPD52L1, GTF2H1, CASD1, ACOX3, KIF3C, OTOGL, TAMALIN, COL1A2, NR2F1, CDK12, SGTB, PLPPR2, NECTIN1, FNDC4, PHIP, NKTR, EGR1, CPS1, LRSAM1, ADISSP, COL5A2, TXNRD2, NSG1, IL27RA, PXDNL, LRRC10B, DENND11, CSNK1G2, GRN, LAMC1, ZYX, TM4SF1, LRRC59, NMD3, HELLS, TMEM25, RAB21, RNF40, FTL, H1-0, PIK3C2B, CDC34, LAMB2, AQP1, ABCC1, SUSD5, NBEAL1, MLLT11, SHTN1, ZNF280D, MAP2, EEF1AKMT2, LMTK3, ITSN2, MEX3D, DACT1, SNX25, TPR, AGO2, SV2A, TMEM229A, CDC73, ALDH1L2, PROS1, ZNF219, SOX4, CNN1, HMGB3, KDSR, TAGLN, LCOR, TLE1, CCN1, EVA1A, RALGPS2, WASF1, ANKRD42, ARPP19, NECAP2, TGFBI, PRNP, FOXP4, FEZ1, HSD17B2, ZNF621, AGRN, CDK16, ACAT1, ERO1A, GPATCH2L, CLIC4, MVK, ADRA2C, ZC3HAV1, SLC35A3, SYNPO, NUP35, CRY2, OSBPL1A, UBE2K, IPO13, DDIAS, SMC4, LNPEP, TFPI, NHLRC3, USP14, MAT2B, RTL8C, CMTM3, NEDD9, ETV6, MMP15, RNF122, TUBB2B, CCL2, FASN, PCDH7, CDC37L1, WDR12, R3HDM4, ZZZ3, FAM199X, AKAP11, DCAF6, ZBTB25, FLYWCH1, NKX2-4, EPAS1, LONRF1, SLITRK5, AGPAT2, RUNX1T1, ZNF654, SERPINE2, ITGA5, UBC, IFT43, MIB2, TUSC1, PGAP1, SV2B, SHISA7, C1orf122, MFSD8, APAF1, TULP3, GMPS, ANXA6, FRZB, NECTIN3, IGF1R, RPL18, MYORG, GRIN3B, TNKS, CITED4, USO1, IGFBP5, HMG20B, SGK1, ORAI2, B4GALNT1, PLXNA3, LARP4B, UGGT1, XPO4, MSX1, CEND1, ANTXR2, MASP1, RGS2, PALS1, CCK, SLC25A5, SCG2, PDE4A, SS18, DKK1, KLF2, SLC38A1, CACHD1, JAK1, RBM20, ATP1B2, SOX1, CDC26, HS6ST1, TBL1XR1, TBX5, NCS1, SNX16, IARS2, NDFIP2, INO80D, GPR85, PRR11, BOD1L1, MIGA1, R3HCC1, PCNT, CYBRD1, CDH8, HPS5, CGAS, PRR5L, CDK17, MERTK, PHACTR2, PECR, PDLIM7, SERPINB6, ATG4D, ITGA4, EIF5A2, NRG1, HSDL2, ICAM5, TMEM178B, ZNF652, OLFML3, TSC22D4, ECM1, ANKRD36, ITGA1, PI15, ZNF496, LRRK2, CENPE, RAB15, CENPF, HOMER3, TMSB4X, HRAS, TRIM33, DCPH1, TMF1, DNAL4, ELAVL3, CDH7, SCG5, VKORC1L1, FAT1, ID4, ROBO2, BRD3OS, ERCC6L2, MMS22L, DNAJB4, SORT1, HCN2, VRK1, RB1, SRSF12, PLOD2, LOXHD1, IER5, ATP11C, ZNF704, ASXL1, WWTR1, PALM, RSBN1, ADK, LMBRD2, KLHL42, SMARCD3, TSEN54, CBX6, ABCA2, PIK3C3, PABPC4L, SEPTIN10, PPDPF, SAMD14, CISD2, LRP3, COL5A1, DIXDC1, ESRP1, PLAT, NAT14, LITAF, ERI1, FAM171A2, RSRP1, MAPK12, ISLR2, SLC7A8, RAB40C, ARPP21, PSMD5, MVD, FREM1, PRKACA, RTL5, CD47, SLC17A7, KIF18A, CYP26B1, DNAJC6, CHM, SYT1, SMCHD1, LARGE1, PROX1, LIN7A, TMEM170B, CAPNS1, KCNT2, HTT, EZH2, BIRC6, TTC3, PLCG1, EFNA3, PARPBP, SHISAL1, NRDC, RIF1, NIBAN2, STOX2, DDAH2, HSD17B12, FGD4, ELOVL6, CLCN3, ARHGAP17, SLC35G2, PRP4K, EFR3A, CHD1L, CARD11, FGFR1, PAK2, MYO5C, G3BP2, BGN, GSTP1, NCBP1, SLC22A5, TRIM2, PABIR2, TLN1, SERINC2, CRYBG3, NIBAN1, RTL6, ADAM22, SLC8A2, CRMP1, GXYLT1, DOP1A, KLHL15, PRDM8, MDM4, SRGN, MDM2, EDEM3, MFAP2, SOCS1, KLHL5, MAP3K2, LRBA, KNL1, RBM46, BAMBI, PCSK2, JAK2, TBK1, ZFTA, MDK, SPEN, LYPLA1, PTK2B, HLTF, AKT3, RBMS1, COL1A1, FGF2, CEP192, NCAPG2, ERCC2, CRABP2, RPUSD3, SFT2D2, MAP1B, DARS1, ITGAV, CHCHD7, RASSF2, DHCR7, PIAS3, UACA, NPIPA8, MYEF2, ETNK1, RAB29, ZNF106, GARS1, HMBOX1, GAS2L1, ENTREP3, KIF1C, CALCOCO2, RARA, TOMM40, NLN, SAMD8, MZT1, HMGCS1, CDC50A, SPATC1L, ABCA6, NFKB2, NAV2, RLIM, ZBTB10, PSIP1

Column: jciinsight-11-202419-s067.xlsx-TC32_VTP_vs_DMSO_cells-gene_name
Genes (1644): NDST4, ABI2, COLEC12, BOC, CTDSPL, PDCD1, PLPPR2, FAS, PHF10, ANXA6, COLQ, BTAF1, NIPBL, SLC30A5, POGLUT3, IPO13, CACNB2, NPDC1, NOVA2, PRR5L, UBE2W, VEZT, RIF1, MARCKS, R3HCC1, ZFC3H1, LDLRAD4, PHACTR2, TRAF3, COL5A1, NEIL3, STAG2, TNFAIP6, SELENOM, NCOA2, KMT2C, TRIP12, TBX5, TMSB4X, COL9A3, ZNF654, PIKFYVE, TMEFF2, RPL12, PUM2, CAMK2N1, UBC, DHCR24, DLC1, HIP1R, NPNT, SSBP4, ACAP3, BUB1B, SH3GL2, PLEKHA4, FGFRL1, TMEM178B, PHF21A, FBRS, CHD2, ECM1, APOE, VOPP1, ABAT, YIF1A, TTC28, CEP170B, TBC1D16, ASXL1, CYP7B1, TMEM51, RDX, ERBB3, ELAVL3, ARHGDIB, DNAL4, TMEM245, ICAM5, AFDN, RAB40C, BDP1, MMS22L, LRBA, EIF5A2, TTYH3, MIB2, BMPR2, MDFI, PDK1, TMEM170B, PRND, ANXA1, BRWD3, TRNP1, FAM53B, TGFBR3, NRG1, RCC1L, ATP6V1C1, LAMA5, FAM171A2, GNAI1, TSPAN11, MAP1A, EFS, STRN, HECTD4, CNN2, OSGIN2, CLOCK, KIF18A, ATF7IP, SOX9, SLC35A3, CPEB2, MACF1, COTL1, RNF141, CNN1, ITPR1, SCG5, ATP13A3, PNMA3, MBLAC2, NHSL3, YAP1, POLR2F, NECTIN3, TBK1, CRACD, ZNF517, HACE1, SLC29A4, FOXN2, GPI, SFXN3, HTT, LIN7C, SAMD5, CENPI, CPLANE1, PLIN2, AASS, OLFML3, N4BP2, CLIP2, SATB1, CDC73, MAST4, WWC3, ZNF467, ADAM22, NDNF, RFLNA, LAMB3, NPC2, ITSN2, MED13, SLC44A1, CBL, E2F7, SMARCD3, NDFIP2, PRR14, RXRA, PPP5C, KDSR, NLGN2, RASSF8, AKT1, PDCD4, OXCT1, EGR1, CMTM3, RC3H1, FSCN1, PWWP2B, GSTP1, PLOD3, MDGA1, APLP1, TLE1, ISLR2, TYRO3, NUDT4, SLC40A1, SHANK1, UACA, SEMA5B, PLAT, DCBLD2, ADAM10, LARGE1, EBF1, SYTL5, DNAJB4, ANKRD12, SLC36A1, MYRF, ANKIB1, SETD7, UBXN2A, SYNPO, ZHX1, RSBN1L, UBQLN4, HSD17B12, GPC1, MYO5A, GABRA2, EIF2AK4, CRMP1, RYR2, FUT8, NYNRIN, UCHL5, NCAPG2, RBMXL1, FN1, NFKB2, DPYSL4, ME1, EPOP, BBLN, SEC62, TIPARP, GTF2H1, CD46, RUNX1T1, KIF21B, FBN2, UBXN7, GIPC3, GABRQ, CLK1, CPXM1, PTK2B, SERPINE2, TMEM33, ZMIZ1, TFPI, ARHGEF25, PABPC4L, ADCY1, UAP1L1, RPL27, NELL2, GREM2, MAPKAPK2, CLINT1, CACUL1, IRX2, CDK19, RAB21, SPEG, DUSP26, AKAP11, TEAD3, KIF1C, GTF2H2, ATG2B, MYO5C, SCG2, SMIM14, LOXHD1, DGKE, HMG20B, NAP1L2, SMCHD1, NRDC, SHISA7, NIPSNAP1, HMGB3, AACS, MYORG, VANGL2, ABCA5, MYEF2, LNPEP, MGA, PTPN14, RGS4, PHETA1, PPDPF, AKT3, CDC26, CPEB4, LEFTY2, EXT1, SLC35G2, PDE5A, GM2A, NES, PLAGL1, GPX4, CLUL1, PGAP1, ST6GAL1, ARMCX2, LYPLA1, SIPA1L1, NFIA, CRB2, ESCO2, CYP27C1, PECR, TOP2A, LRRC75A, ZFTA, LMOD1, COL1A1, STIL, SLC29A2, FUT9, BRMS1L, ATXN7L3, BEX1, ITGA1, MAP2K5, UBA6, ZBTB44, STYX, COL6A1, CNTN1, NBPF12, FANCI, NOP58, COL27A1, GPRIN1, ARHGAP12, KCNQ3, TULP3, PRKD3, NRP1, SLITRK5, PHIP, PCSK9, IGSF9, PHC3, ZCCHC14, TNFRSF1A, SLC12A6, RPL6, CAV1, ACSF2, DDHD1, CKB, S1PR3, RUSC1, LRP3, GPC6, LRFN4, ZNF280D, PTPN13, CLIC4, CDC42SE2, RSBN1, MYOM2, ZYX, DYNC2H1, COL3A1, DENND4B, GPRASP1, PCMTD2, SPATA2L, UBE2K, ITGB1, HOXB13, FAM114A2, MARVELD1, SUSD5, LAMC1, SS18, LRRC10B, SACS, SRGN, ASCC3, IGF1R, CSPG5, CYP26B1, PRDM8, JUN, HYOU1, TMF1, TBL1XR1, TXNRD2, HES7, TRIL, HNRNPA0, RRM2, PNMA2, CNIH1, MEIS3, FMOD, ZGRF1, LARP4B, PLPPR3, ATAD2, RNF122, ASS1, EMILIN1, SERPINB6, KIF2A, MDM4, INO80D, ADGRG2, TMED7, ANK2, ALCAM, AGO2, SAMD8, NEDD1, SEC14L1, TPM1, FRZB, CGAS, IL27RA, BMP7, SCRN1, PHTF2, PGAP6, DENND1C, PAWR, ISOC2, CHMP4C, MGP, CASD1, ITGA5, KIF20B, MAP1B, FGF2, PDE4D, IGF2BP1, EPHB3, MAD2L1, USB1, DCN, APC, EBF3, CLU, GXYLT1, FOXP1, B4GALT2, BGN, PCM1, MLLT11, FAM91A1, OCLN, ABCA6, CPVL, ZNF528, MEF2A, SLC7A11, MFSD8, LDB1, EZH2, SPAG6, TPD52, MFAP4, TNRC6B, AFF1, MINDY2, MLLT10, YPEL5, MAPK12, ABCE1, GPSM1, HERC1, SHOC2, RPL29, ERI1, JAG2, GJA1, INTS7, WFS1, SMOC2, ROBO2, PROS1, F2R, PALM3, IFIH1, CNN3, PEG10, SLC38A1, COL18A1, CECR2, POSTN, OSBPL8, DICER1, CEP44, N4BP2L2, AMBN, BLTP3B, SCRIB, DNAJC13, TRIM37, ARHGEF12, FAM199X, VPS13A, DOCK11, BCORL1, GRIN2D, LBR, ENTREP3, INSIG1, TBC1D5, CIP2A, ZMAT3, DACT1, MKI67, RBBP8, NIBAN2, OGN, ADAM9, NAALAD2, PXDNL, SNTB2, GOLGB1, ERCC2, ABCA9, AVIL, C1orf122, FEZ1, CHST1, COLGALT1, SERINC3, RNF38, KCTD20, APAF1, HIPK3, SHC2, LCP1, RIPPLY3, NKX2-4, DMAC2, PDIA4, TMEM106B, SOX12, HELLS, CCL2, SAMD1, MEX3A, NAPG, CAPZA2, TSPEAR, GAP43, EPB41, ATM, MARCHF6, CCN1, GNAQ, ARHGEF40, VKORC1L1, TOM1, HIRA, RDH10, B3GLCT, PMP22, XPO4, GTF2F1, GFPT1, TWSG1, CHD9, CACNB3, SLC22A5, ZNF217, RAI14, NICOL1, IER5, NFAT5, CRIM1, HOOK3, BOD1L1, WNK1, MSI1, NKD2, RNF40, LRRC58, MASTL, ADGRL1, AQP1, WDFY3, TNRC18, CDKL2, KIAA1210, ACAT1, MANEA, ZNF460, PABIR2, B4GALNT4, RALGPS2, ZDHHC21, SPATC1L, INPP4B, BMP1, GABRB2, FCGBP, TRAF5, SNX16, FAM78B, PPFIA3, SH3BGRL3, ZNF106, FRS2, ADK, TRPM7, ESYT2, ATG4D, TMED5, DDX60, KLF4, SSTR1, RBMS1, HSPA4L, RSRP1, TFRC, FBRSL1, ATP8B1, BNC2, ATP6V1A, CACNA1G, IGFBP5, PPP1R17, ZFHX3, EPOR, HPRT1, OSBPL1A, HLA-F, ITGA3, MAP2K6, KCNT2, JAK2, TARS1, FBXO4, MTA2, ADD3, CCDC144A, PTP4A3, ATRX, COX6B1, MTR, SOCS4, CLIP4, AGO3, CCNT2, PIP5K1C, KIF3C, ELF1, DDAH2, RHOBTB2, RAB11FIP1, SLC6A8, RERE, MGST3, LCORL, CCDC80, PSMD5, TET1, ZHX2, AGA, SMARCA1, SMC4, KANK1, ARMC7, GPR153, MANF, LRSAM1, OSBPL6, MEST, DLG2, WIZ, FGD6, PGD, FAM43B, PDLIM7, VASP, NSG1, CEP170, OSMR, CIC, MAGED2, FSTL3, DENND2C, SELENOW, C1QTNF1, MVD, SBK1, INPPL1, ADCY6, PM20D2, NHLRC3, FOXO1, MDM2, RARA, SMC6, TM4SF1, NDRG2, PCSK1N, HCN2, IGF2R, HAPLN4, KPNA5, HTR3B, HDAC5, PLXNA3, FTL, PPP4C, CHCHD10, PPP1R14B, RO60, DUSP10, STOM, EPPK1, TRMT9B, PAPPA2, VRK1, CFL1, ELOVL2, KIF1A, BST2, CDC34, H2AC6, CDC42EP5, ZMYND8, SERINC2, AXL, PTPN4, ARHGAP39, LIMD2, SYT11, COBLL1, FAM111A, TNKS2, ZBTB41, ASH1L, ARL4D, NFIB, CNTLN, CUEDC2, GK, FNDC3B, SH3PXD2B, EHMT2, RLIM, TUBA1A, CDH7, ATP8B2, PRNP, SELENOP, LRP6, FBXL19, WBP4, MAP1S, SLC4A3, CLSTN2, CYP24A1, KLF13, GNPDA1, CBX6, CLSTN3, ACLY, PTBP3, SAT2, EFNB3, PKN2, EEF1AKMT2, LRWD1, ZMYND19, RPL36, TFE3, FXYD5, FBXO32, SHISAL1, RAVER2, FGD4, NIBAN1, CNOT6L, TENM1, MIB1, STAT6, DCDC2, SNX25, USP13, AHCTF1, ATOSB, UBR5, CDC42BPA, DIXDC1, ZNF600, CD109, CEP97, SYNPO2, PNISR, REV3L, TRIM65, LRRC4B, TPD52L1, LITAF, PAK2, CHCHD7, REEP3, TSPAN5, FAM20C, SETX, FREM1, HSDL2, EHD1, GAS2L3, G3BP2, USP34, TRO, BTG3, SV2A, ZEB1, DHRS2, TM7SF2, PRR11, SOX4, PPIP5K1, USP14, FZD8, SIDT2, CPS1, HPS5, ARHGAP17, RPS6KA1, YTHDC2, EPAS1, TPR, AGPAT2, EPHB2, DENND11, ELOVL6, ERBB2, ZNF621, LHX4, HDAC7, BIRC6, TYMS, RUFY3, PPT1, MMP2, EFR3A, ZNF10, SELENOK, ZNF462, EDEM1, VAT1, ARTN, USP24, ATP11B, TMEM132B, SLC4A2, MVK, NFATC4, STEAP2, CCDC184, AK3, CES1, ITGA4, CDC50A, PLEKHG5, PEG3, PEAK1, CLMP, TNKS, KNL1, VPS13B, BCAS4, CDH8, SCAI, CYBRD1, EVA1A, SCAPER, IGF2BP2, CUL5, TNC, CPNE4, PRKCB, IARS2, ANGPTL2, C1orf21, NEK7, ATAD5, PPP1R13L, BCHE, TRIB1, DBN1, ATP11C, HNMT, DDR2, DVL1, CREB3L1, NEXMIF, FMN1, SLC25A36, LTA4H, AGRN, NKTR, NSD2, HERC6, MSX1, PRKACB, SYBU, CLPTM1L, ISLR, VASH1, ZNF736, ALDH1A1, GPATCH2L, ZNF496, SYNE3, FRYL, TAOK1, RTN3, STARD9, C2CD4C, KMO, CDK17, NUP35, ZFYVE16, RAB29, CERKL, DCPH1, TBX3, RMND5A, FOXQ1, ISYNA1, CDC40, REPIN1, ADAM15, RACGAP1, WWTR1, PCMTD1, NSD3, NACAD, ZNF652, PTAR1, ROCK2, RAC3, NME4, PRKACA, LAMB2, EEF1A2, NR2F1, HMGCS1, JUND, MEX3B, PRKCZ, PLEKHH2, LIN7A, SCN2B, MAP2, CARD11, MCUB, ARID4B, POU2F1, C4orf33, TMEM229A, NAA15, NCF2, UBE2E1, SH3BP2, KDELR1, FABP3, TGFB2, TASOR, PLOD2, SPARC, IPMK, CIBAR1, SOX1, UGGT1, CCNYL1, ZNF704, REEP2, ARPP21, TASOR2, PDRG1, AGL, DIS3L, CDK12, CLCN3, HSPA5, SLC16A1, TRIM2, NRARP, LEPROTL1, NEDD4, TNPO1, HSPB1, PRR7, USP9X, DDI2, TMEM158, BRINP1, NBN, FAM171B, IER2, PDE8A, FBXO8, TACC1, IFFO2, PRKDC, CRYBG3, STOX2, PRP4K, PPP1R26, RASSF2, CAMSAP3, WDSUB1, ECHDC2, FOXP4, HMBOX1, CHD1L, HMCN1, ZNF236, PTPRU, KLHL15, MIGA1, SHANK3, ANKRD36C, ATRNL1, CHD1, ANKRD34A, PTGER3, USP43, JAK1, SECISBP2L, DEPDC1, SLC8A2, RB1, CEP192, BTBD2, PRR14L, TRIM59, NR0B1, SIPA1, MFAP2, KCTD17, RASSF3, PIK3C3, DIAPH3, ALDH1L2, FZD6, DNASE1, IKBIP, SOAT1, ETNK1, B4GALNT1, GNB4, ZCCHC12, MLKL, HR, CRY2, ARHGDIA, ATP1B2, KLHL28, TMEM132A, PCSK2, MAST1, NCS1, SAMD14, DVL3, PHLDB1, DGKH, RASAL2, TMEM50A, HLTF, TKT, SLC25A1, TP53I11, LTBP4, SLC5A3, PRKAA1, MAD2L2, FBN3, PARPBP, TMEM25, BCL9L, ROGDI, MAT2B, BCAM, ERG28, DACT2, GMPS, PLXNB1, ATP7A, ENC1, KLHL23, PPP1R12A, CD2AP, KCNN1, PADI2, SCYL2, MAP3K2, ZBTB20, LRRC59, MBNL1, LMTK3, PCBP4, HSPH1, VGLL3, HELZ, COL5A2, CDC37L1, NLN, SGCE, LCOR, CALCOCO2, FAT1, RCAN1, UGT3A2, COMTD1, MXRA7, GAS2L1, HUWE1, ETV6, TGFB1, CHPF, TSEN54, HSPA2, ORAI2, PDZD8, IFT43, KLF2, KLHL42, UNC13B, CSNK1G2, NAP1L3, PTMS, MYO10, ILDR2, GRM2, RTL5, NECAP2, PERP, CALM1, CYBA, HDGF, HSD17B2, RICTOR, GNAZ, SGTB, XPO1, CCSAP, CNST, EPS8L1, CHORDC1, LGALS1, SOX6, CXADR, STRN3, RNF208, CDK16, NXPH4, ITGA7, CCDC88A, TPX2, DDIAS, SCD, NTNG1, ECPAS, CYTH2, ARHGEF26, MMP15, ITM2A, ANO8, CALCB, HYAL2, NCAM1, CRTAP, ARPP19, KIAA1217, KIF26A, PCNT, RAC2, TRIQK, CBX2, GRIN1, NUDCD2, PLCG1, AFF4, SHC1, RB1CC1, UHMK1, CRABP2, COCH, AFAP1, DHCR7, GRN, ABCB10, TRIM33, RPL18A, PDE4A, ILF2, RCOR1, XRN1, MDK, SMG1, CKAP5, CFAP97, LONRF1, RTL6, GRIN3B, CDK6, HDGFL2, ABCA10, SYT1, PIK3C2B, MIPEP, FLYWCH1, MORF4L2, DCP2, PPAT, LPP, SH3BP5L, RPL18, MARCKSL1, ZC3HAV1, FBXL5, MARCHF1, ACOX3, SORT1, ZYG11A, BARX2, ANXA5, GLI1, IQGAP1, TOR1AIP1, CHM, RGS5, NF1, OTOGL, SLC25A21, TRHDE, SPEN, BRD3OS, ERO1A, PGM1, PENK, ZNF219, PRKAG2, TGFBI, TAGLN, ANTXR2, TES, RFLNB, SERPINH1, R3HDM4, EGFL7, GALNT10, CRYAB, INTU, GJA3, FHOD1, HERC2, ZC3H3, CUX1, CAPNS1, RIC8A, SLFN5, AKAP9, MED13L, LRFN1, ITGB8, USP33, SHTN1, TOMM40, CD47, PALM, H1-0, GPR85, CBX5, EOGT, PLA2G3, HAND2, SLC25A40, ADRA2C, AKAP12, AK4, TTLL6, CNOT12, SUN1, ATCAY, HSPG2, ARRDC2, ARHGAP5, FSD1, PI15, FZD2, SLC2A6, CDH24, P3H3, ZBTB10, PLSCR4, ELK4, DMAC2L, POU3F2, CAST, S100A11, CYRIA, RPS19, MYCBP2, ANKRD36, NECTIN1, HOMER3, TBC1D15, FOXO6, HES6, TNNT1, DENND5A, RHOB, DKK1, TSC22D4, CA11, FMO5, SOCS1, NUSAP1, CACNA2D1, NCOR2, LOXL1, SMAD2, SCML1, SOST, HECA, PRXL2B, TUSC1, LMO4, ULK2, MEGF9, MAP3K20, RNF217, BAMBI, SREK1, SEMA7A, CD276, TUBB4A, MZT1, MAPT, ZBTB37, DACT3, C14orf132, VPS26A, ZNF518A, NOTCH1, PPIP5K2, NLGN4X, MT2A, ERBIN, RARG, NBEAL1, EXO1, GLG1, NUDT5, ID4, BRCA2, MIIP, RTL8C, PCDH8, PTPRS, SSBP2, OTUD4, FST, NCKAP1L, SRSF12, FKBP9, STMN4, CMBL, C11orf68, RAP2A, CDR2L, SMC2, DDHD2, FADS3, CRIP2, UCHL1, SMAD4, GMCL1, PLD3, LRRC63, SCAF1, HRAS, ECT2, CCN2, RHOC, ICA1L, PPP1R1A, ARF5, SV2B, EFNA3, ABCA2, RPS24, COLGALT2, CTSS, CISD2, KCNC3, MERTK, CLDN1, NDN, JPH2, COL15A1, BCAT1, GALNT3, GEN1, NRBP1, ATP6V0B, PLTP, AMER2, NOL4, NMD3, CXCL16, RC3H2, NPY5R, SPATA13, BRINP2, MEX3D, USO1, IGFBP2, ZBTB25, RAB15, SPATA6L, VASH2, TLE4, ARID4A, GLIPR2, MELTF, PITPNA, NAT14, AMOTL1, ITGAV, DMXL1, CEP350, HAP1, NOTCH3, KLF5, TRANK1, AGPAT5, SRCIN1, MYLK, EPB41L2, TAMALIN, LASP1, SPTBN1, CACNG7, RASL11B, DTX4, CPT1C, ABL2, WASF1, VPS13C, FLNB, MPHOSPH9, GAS1, TMT1A, NGFR, TTC3, FASN, RPL7A, FBLN5, RIPK1, NUMBL, CACNA1H, RBM46, DNAJB5, NEMP2, ANKRD52, PDE4DIP, GNPDA2, FOS, KDM6B, JUP, ZNF292, IKZF2, MOB1B, PALLD, LRRK2, RGMA, ZNRF2, SLC22A17, VPS36, SPAG9, BAG2, DARS1, PRCP, PBRM1, ADISSP, SHMT2, ZNF579, USPL1, CEND1, CENPF, ZNF618, SLC25A5, CENPE, NPIPA8, IGSF21, MKLN1, EPS15, TSHZ1, PHTF1, KCNE4, PDS5A, NAV2, PLCB3, RPL32, PSIP1, MIS18BP1, DCAF6, RABEP1, RPL10, EPS8, MASP1, SFT2D2, KIAA1958, TEAD1, HIPK1, TUBB2B, PCGF5, CITED4, PIAS4, KIF21A, TLN1, NAB2, CAV2, PROC, ADARB2, SEZ6L2, PEA15, PPOX, HLA-B, PITPNM1, DAP, SKA2, ERCC6L2, SEMA6C, NETO1, EDEM3, THBS3, ESRP1, SPRY2, PCDH7, AMOT, CDKN1C, CLASP2, ASPM, BAZ1A, IQSEC2, PCOLCE, BMERB1, NCBP1, MYO9A, NPIPB5, TMEM97, NME3, KLHL5, CTNNAL1, ZDHHC8, WDR12, COL1A2, FKBP5, RNF187, SLC7A8, ENOSF1, IL1RAP, CRELD2, TSPYL2, PIAS3, NCKAP1, SLC17A7, DOP1A, FGFR1, KNTC1, PARP14, HS3ST4, GRINA, TRIB2, PDE1B, PRRC2C, DNAJC6, MTMR6, TMEM64, DST, LMBRD2, NEDD9, ANKRD42, NAB1, ATL3, SDF2L1, EPHB6, RBM20, EID3, AKR1B1, MCF2L, MPST, SEPTIN10, HS6ST1, SESTD1, EHD2, MEN1, SYNE2, SLITRK3, NOPCHAP1, SLC17A5, ARVCF, MIPOL1, DNAJB14, CCK, BLTP1, ACAP2, CTXN1, PROX1, LDB2, PPP1R9A, TP53INP2, KCTD9, SGK1, LUM, EPHA7, CABIN1, FH, ZBTB38, BAZ2B, NUDT11, RBM11, RCC2, EIF3I, CACHD1, RGS2, DNER, CALY, FNDC4, IREB2, ZNF385A, TEX15, DUSP3, GAA, PPFIA1, TMCC2, PALS1, RPUSD3, ABCC1, PRKCI
